Paper: PMC8564494
Gene lists read by software from the paper's tables and supplementary files (Rummagene). Names were converted to human gene symbols, whatever the organism studied; row order is not kept.

Column: DataSheet1.xlsx-Table_S_6-Unnamed_4
Caption: Click here for additional data file
Genes (153): ABCC2, ABCC4, ACP3, ACSL1, ADAM12, ADAMTS5, ADGRD1, ADGRV1, ADH7, AGR2, AKAP13, ALDH1A2, ANGPT2, ANK2, ANKFN1, ANKMY2, ANKRD26, ANKRD7, ARK2N, ARSB, BICD1, BLM, C21orf91, C9orf40, CACNA1D, CACNA1E, CACNA1H, CACNB2, CDH5, CDYL2, CETN3, CIAO2A, CNTN5, COL5A1, CSH1, CSH2, CWF19L2, CYB5R2, CYP2C9, DDX42, DNAH7, DNAJC13, DROSHA, DST, E2F7, EIPR1, EMX2, ETV6, F13A1, FAM124A, FAR2, FGFR2, FMNL2, FOXN3, FOXP2, GALNT14, GALNT15, GAS7, GBE1, GLDC, GLIS3, GPD2, GPR39, GRAMD2B, GRM7, GRM8, HBG2, HIF1AN, KAT6B, KCNQ3, KCTD1, KLHL29, LARP4B, LARS2, LIMCH1, LPP, LRMDA, LZTS1, MAP3K7, MAPK10, MC4R, MECOM, METTL4, MMS22L, MRPS9, MSI2, MTOR, MYT1L, NALF1, NRF1, NRG1, NRXN1, NXPH2, OCA2, OSBPL10, P2RY1, P4HA2, PARD6B, PAX7, PDE10A, PDGFD, PDLIM4, PDZRN4, PEX5L, PLEKHA6, PLEKHG1, PLXNA1, PLXNC1, POU2F1, PRC1, PRKN, PROX1, PSMC5, PTHLH, PTPN14, RBPMS2, REEP1, RET, RGMB, RGS7, RIPOR3, RPL10L, SH3TC1, SLC22A23, SLC35F5, SMARCD2, SORCS1, SOX6, SPSB4, ST6GAL1, ST6GALNAC3, SV2B, TBC1D8, TBX1, TCERG1L, TLK1, TMC2, TMEM132D, TMTC2, TNR, TPPP2, TRMT9B, TRPM3, ULK4, VSTM2A, VTI1A, WNT2B, ZFP64, ZNF14, ZNF326, ZNF438, ZNF516, ZNRF3

Column: DataSheet1.xlsx-Table_S_7-Unnamed_4
Caption: Click here for additional data file
Genes (8): C21orf91, CDH17, CHIC2, IPO7, PMS1, SLC12A9, SLC24A4, YWHAZ

Column: DataSheet1.xlsx-Table_S_7-Unnamed_13
Caption: Click here for additional data file
Genes (10): C21orf91, FIP1L1, GPR20, HBG2, IPO7, PMS1, SLC12A9, SLC24A4, ULK4, YWHAZ
